Paper: PMC8084105
Source: Rummagene, which extracts columns of genes from supplementary tables. Genes are given as human symbols even where the study used another organism, and not in the table's order.

Column: Table_1.docx-0-Supplement_Table_1_Proteins_lncRNAs_miRNAs_and_transcription_factors_that_have_been_reported_in_previous_studies_that_had_a_regulatory_relationship_with_SCRIB; Table_1.docx-0-Supplement_Table_1_Proteins_lncRNAs_miRNAs_and_transcription_factors_that_have_been_reported_in_previous_studies_that_had_a_regulatory_relationship_with_SCRIB_1
Caption: miRNAs, lncRNAs, transcription factors and interacting proteins, reported in the literature (Figure 5A and **oSupplementary Table 1**)  Click here for additional data file
Genes (17): APC TJP2 TRIP6 ANKRD50 MST1 GIT1 MCC ARHGEF7 LLGL2 MAP3K3 MET DLK2 SLC15A5 VANGL2 NET1 PHLPP1 LATS1
